Paper: PMC13792932
Source: Rummagene, which extracts columns of genes from supplementary tables. Genes are given as human symbols even where the study used another organism, and not in the table's order.

Column: 41375_2026_3122_MOESM3_ESM.xlsx-E98VvsWT_kinome-Kinase_Name
Genes (45): ARAF, ATR, BRAF, CDK10, CDK14, CDK15, CDK17, CDK2, CDK3, CDK4, CDK5, CDK6, CDK7, CDK9, CDKL1, CDKL5, CHEK1, CHEK2, COQ8A, DAPK2, DAPK3, MAPK1, MAPK10, MAPK14, MAPK3, MAPK7, MAPK8, MAPK9, MAPKAPK2, MAPKAPK3, PAK1, PKD1, PRKG1, PRKG2, PRKX, RAF1, ROCK1, ROCK2, RPS6KA2, RPS6KA3, RPS6KA4, RPS6KA5, RPS6KL1, SGK2, TBK1
